Paper: PMC6883077 (part 10 of 10)
Source: Rummagene, which extracts columns of genes from supplementary tables. Genes are given as human symbols even where the study used another organism, and not in the table's order.

Column: 41467_2019_12713_MOESM6_ESM.xlsx-flat_sets_of_top_genes-Unnamed_85
Caption: GE dataset of human DLBCL samples available at time of this analysis with 498 patients**3**  Supplementary Data 3
Genes (2057): AACS, ABCD4, ABCG1, ABHD12, ABHD3, ABHD5, ABHD6, ABI2, ABI3BP, ABL2, ABR, ABRA, ACACA, ACACB, ACBD5, ACD, ACE2, ACER3, ACOT12, ACSL5, ACVR1B, ADAM12, ADAM18, ADAM20, ADAM22, ADAM28, ADAM9, ADAMTS5, ADAMTS6, ADAMTSL1, ADCY2, ADCY7, ADGRA3, ADGRG2, ADGRG3, ADGRG6, ADH4, ADH6, ADK, ADM2, ADORA2A, ADRA2A, ADRB3, AFF2, AFF4, AFM, AGA, AGGF1, AK2, AK5, AKAP11, AKAP9, AKR1B10, AKR1C1, AKR1C2, AKR1C3, AKR7A2, AKR7A3, ALB, ALDOA, ALG10, ALG10B, ALG13, ALG14, ALKAL2, ALMS1, ALOX15, ALPK3, ALS2, AMER2, ANAPC13, ANAPC7, ANGEL2, ANGPTL4, ANKRD12, ANKRD22, ANKRD44, ANKRD45, ANO10, ANO2, ANPEP, ANXA1, ANXA4, AP1S3, AP2A1, AP3M1, AP4S1, APAF1, APC, APCDD1L, APH1A, APLP2, APMAP, APP, ARC, ARF3, ARF6, ARFGEF3, ARG1, ARHGAP12, ARHGAP18, ARHGAP28, ARHGAP29, ARHGAP32, ARHGEF1, ARHGEF12, ARHGEF2, ARHGEF7, ARID2, ARID4A, ARIH1, ARIH2, ARL10, ARL14EP, ARL16, ARL17A, ARLN, ARMC1, ARMC8, ARMCX5, ARPP21, ARSG, ART1, ASAH1, ASAH2B, ASB13, ASB17, ASCC1, ASIC5, ASPH, ASXL1, ATAD1, ATAD2, ATAD2B, ATAT1, ATG10, ATG3, ATG4B, ATL1, ATL2, ATM, ATMIN, ATOH1, ATP23, ATP2A3, ATP2B1, ATP2C1, ATP5F1B, ATP5ME, ATP5MG, ATP5MJ, ATP5PO, ATP6V0D2, ATP6V1G1, ATP6V1G3, ATP6V1H, ATP9A, AURKA, AVL9, B3GALNT2, B3GALT6, B3GLCT, BACH1, BAG5, BARD1, BBS7, BBS9, BBX, BCL11A, BCL11B, BCL6B, BCL7A, BCLAF1, BCLAF3, BDH1, BECN1, BEGAIN, BEST3, BHMT, BID, BLOC1S4, BLOC1S6, BLTP1, BLTP3A, BMP10, BMP2K, BMPR1B, BNC1, BOD1L1, BOLA2, BPTF, BRAT1, BRCA1, BRD10, BRD4, BRIP1, BROX, BTBD16, BTBD7, BTBD8, BTF3, BTF3L4, BTN1A1, BTN3A3, BTNL9, BTRC, C10orf88, C12orf60, C15orf62, C18orf21, C18orf32, C1QTNF3, C1orf52, C1orf53, C2CD3, C3orf38, C3orf52, C4BPA, C4orf46, C5orf24, C5orf34, C6orf118, C9orf43, CA10, CA3, CABLES1, CACNA1E, CAD, CADPS2, CAGE1, CALCOCO2, CALR, CAMK1, CAMKK2, CAMKMT, CAND1, CARD16, CARMIL1, CARNMT1, CASD1, CASK, CASP3, CASP8, CATSPERT, CBFA2T3, CBLB, CBLL1, CCAR2, CCDC117, CCDC138, CCDC148, CCDC171, CCDC32, CCDC34, CCDC62, CCDC66, CCDC87, CCDC88A, CCL13, CCL18, CCL4, CCN2, CCNB1, CCNB2, CCNC, CCPG1, CCR6, CCR9, CCRL2, CD163L1, CD1B, CD2, CD207, CD28, CD300LF, CD36, CD40LG, CD44, CD47, CD5, CDC14A, CDC25A, CDC25C, CDC50B, CDCA3, CDH11, CDH12, CDH26, CDK15, CDK5RAP3, CDKL3, CDNF, CDRT15, CDY1, CEACAM4, CENPA, CENPV, CENPVL1, CEP120, CEP152, CEP20, CEP41, CEP44, CEP68, CEP70, CEP95, CERCAM, CERS3, CETP, CFAP119, CFAP20DC, CFAP221, CFAP251, CFAP52, CFAP57, CFAP70, CFAP97D1, CFLAR, CHD1L, CHD2, CHD9, CHDH, CHI3L1, CHML, CHMP1B, CHMP5, CHODL, CHPT1, CHRM3, CHST15, CIAO1, CISD2, CIT, CKAP5, CLASRP, CLCN3, CLCN4, CLDN15, CLEC12A, CLEC2D, CLEC4E, CLEC4F, CLEC7A, CLIC6, CLIP1, CLK4, CLMN, CLN5, CLNK, CLOCK, CLSPN, CLTC, CLVS1, CMBL, CMTM7, CNBD1, CNGB3, CNKSR1, CNKSR2, CNNM2, CNNM4, CNOT1, CNOT9, COA1, COA7, COBLL1, COG5, COL11A1, COL12A1, COL3A1, COL4A3, COL4A4, COL5A2, COL5A3, COL9A2, COMMD4, COPS6, COPS8, COQ7, COTL1, COX11, COX14, COX16, COX18, COX5B, CPA6, CPD, CPE, CPEB1, CPEB2, CPLANE1, CPLX2, CPM, CPO, CPPED1, CPSF1, CRACD, CRACDL, CRBN, CREB1, CREBL2, CREBRF, CREBZF, CREG1, CROT, CSH1, CSH2, CSNK2A2, CSPP1, CSTF2, CTBP2, CTBS, CTDSP2, CTF1, CTNNBIP1, CTNND1, CTSE, CTSK, CTSS, CUL2, CUL4A, CUL5, CXCL1, CYB561, CYLC1, CYP19A1, CYP1B1, CYP2A7, CYP2C18, CYP2C19, CYP2C9, CYP2E1, CYRIA, CYRIB, CYTH2, CZIB, DAB2, DAD1, DAP3, DAZAP2, DBF4B, DBR1, DCAF12L2, DCAF8, DDAH1, DDAH2, DDRGK1, DDX11, DDX17, DDX59, DEDD, DEFB108B, DEFB125, DENND10, DENND1B, DENND4B, DENND4C, DENND5B, DEPDC7, DES, DGLUCY, DHFR2, DHX8, DIAPH1, DICER1, DIDO1, DIP2A, DIPK1A, DIPK2A, DIRAS2, DLGAP1, DMAC2L, DMBX1, DMTF1, DMXL1, DNAH3, DNAJA4, DNAJB14, DNAJB7, DNAJB9, DNAJC16, DNAJC18, DNAJC3, DNAJC4, DNAJC9, DNASE1, DNER, DNMT3A, DNTT, DOCK7, DOCK8, DOCK9, DOK7, DOT1L, DPH5, DPP4, DPP6, DPP9, DPYD, DRAM2, DSC2, DSC3, DSG2, DSP, DSTYK, DTD2, DTHD1, DTNB, DUOX1, DUOX2, DUSP12, DUSP14, DUSP19, DUX4, DYNC1H1, DYNC1LI1, DYNC2I1, DYNC2LI1, DYNLRB1, DYRK1A, DYRK2, E2F7, EAPP, EARS2, EDDM3A, EDN2, EDNRB, EEF1A1, EEF1G, EEF2K, EEPD1, EFCAB12, EFCAB14, EFEMP1, EFHC1, EGFR, EGR1, EID2B, EIF3C, EIF3E, EIF4EBP2, ELAC1, ELAPOR1, ELAVL2, ELMOD2, ELOC, EMC2, EMC6, EML4, EN1, ENAM, ENDOV, ENTPD4, ENY2, EOGT, EP400, EPAS1, EPG5, EPM2AIP1, EPS8, EQTN, ERAP2, ERBIN, ERCC1, ERCC8, ERG, ERGIC2, ERH, ERI2, ERLIN2, ERO1B, ERP27, ESCO2, ESYT2, ETFBKMT, ETFRF1, ETNK1, EVI2B, EXOC8, EXOSC6, EXTL2, EZH1, F2R, F3, FAAP24, FABP3, FABP4, FABP7, FAHD2B, FAIM2, FAM114A1, FAM117B, FAM131A, FAM133B, FAM135A, FAM186A, FAM187B, FAM204A, FAM20B, FAM217B, FAM24A, FANCF, FANCM, FARP1, FASTKD1, FASTKD2, FAT1, FBN1, FBXL13, FBXL14, FBXL2, FBXL20, FBXO3, FBXO30, FBXO41, FBXO9, FCAMR, FCGR3B, FCRLA, FDCSP, FDXACB1, FETUB, FGF18, FHIP2A, FHL1, FKBP15, FKTN, FLI1, FLT1, FLVCR1, FMO1, FMO5, FNTB, FOLR2, FOSB, FOXD1, FOXE1, FOXG1, FOXI1, FOXN3, FOXO3, FOXQ1, FPGT, FPR1, FRAT2, FRMD4A, FRMD6, FRYL, FSCB, FSCN1, FSD1L, FST, FSTL1, FTCDNL1, FUCA1, FUT2, FUT4, FYB2, FZD4, G0S2, G3BP1, GABPB1, GABPB2, GABRB1, GABRB2, GABRG3, GAL3ST4, GALNT1, GALNT7, GANC, GAPVD1, GART, GASK1B, GATA2, GATC, GATD1, GATM, GBP4, GDF10, GDF3, GEMIN2, GEMIN8, GET3, GET4, GFM2, GFPT2, GFRA3, GGA1, GGA2, GGPS1, GH1, GHR, GIMAP1, GIMAP5, GIN1, GINS4, GJA3, GJB6, GK, GK5, GLB1, GLI2, GLMP, GLOD4, GLRX, GLS, GLS2, GLUL, GLYAT, GM2A, GNAI1, GNB1, GNG11, GNG12, GNG5, GNPDA2, GNPTAB, GNRH1, GOLPH3, GOSR1, GOSR2, GP1BA, GP5, GPATCH2L, GPBP1, GPCPD1, GPHN, GPHRB, GPR173, GPR180, GPR26, GPRASP1, GPT2, GPX3, GRAMD1C, GRAPL, GREB1L, GRHL3, GRIA3, GRIN2A, GRIN3A, GRK4, GRK5, GRM7, GSN, GSS, GTF3C2, GTPBP3, GTPBP4, GTPBP8, GUCA1C, GXYLT2, H1-0, H2AC15, H2AZ2, HACD2, HACL2, HADH, HAL, HAUS3, HAUS5, HAUS6, HCCS, HCN4, HDAC6, HDGFL1, HDLBP, HELQ, HELZ, HERC1, HERC4, HEXIM1, HFE, HGD, HIBCH, HIF1AN, HIGD1A, HIGD2A, HINT1, HIPK1, HLA-DMB, HLA-DPA1, HMCES, HMCN1, HMGA2, HMGN5, HNMT, HNRNPDL, HNRNPH1, HNRNPK, HNRNPLL, HOMER2, HOXA2, HOXD1, HP1BP3, HPGD, HPRT1, HS3ST1, HS3ST3A1, HS6ST2, HSDL2, HSPA13, HSPA4L, HSPA9, HSPBAP1, HTR7, HYAL1, IARS2, ICA1, ICOS, IDH3B, IFIH1, IFNA17, IFNA21, IFNAR1, IFNAR2, IFNLR1, IFT43, IFT52, IFT54, IFT80, IGF2BP2, IGK, IK, IKZF1, IKZF4, IKZF5, IL10RB, IL13RA1, IL1RAP, IL26, IL40, IL4R, IL5RA, IMMT, ING3, INPP4A, INPP4B, INSR, INTS13, INTS9, INVS, IPMK, IPO7, IQCH, IQGAP2, IRGQ, ISCA1, ITCH, ITFG1, ITFG2, ITGAV, ITGB5, ITGBL1, ITM2B, ITPRID2, IVD, IVNS1ABP, JADE1, JAG1, JAK1, JAML, JCAD, JHY, JMJD7-PLA2G4B, JUN, KANK1, KANSL1L, KANSL2, KANSL3, KBTBD2, KBTBD6, KCMF1, KCNAB1, KCNE4, KCNJ15, KCNJ2, KCNK1, KCNK10, KCNK16, KCNV2, KCTD3, KCTD5, KDM4B, KDM4C, KDM5A, KDM5C, KDM6A, KHNYN, KIAA0040, KIAA0232, KIAA0408, KIAA0930, KIF12, KIF13A, KIF21B, KIF2B, KIN, KLC1, KLF12, KLF4, KLF5, KLHDC1, KLHDC10, KLHL12, KLHL24, KLHL27, KLHL36, KLHL41, KLRF1, KNL1, KPNA1, KPNA4, KRABD4, KREMEN2, KRIT1, KRT76, KRTAP2-2, KRTAP4-2, KRTAP4-9, KRTAP7-1, KTN1, KY, L3MBTL1, L3MBTL3, LACTB2, LAMP1, LAMTOR3, LAPTM4B, LARP1, LARP1B, LARP4B, LARP7, LARS2, LASP1, LATS1, LCA5L, LCORL, LDLRAD4, LDLRAP1, LEAP2, LEFTY1, LENEP, LEPR, LEPROT, LGMN, LGR4, LHFPL5, LIG1, LIN9, LIPA, LIPE, LITAF, LMBRD2, LMLN, LOC389831, LONRF3, LPAR1, LPAR5, LPAR6, LPCAT2, LPGAT1, LPIN2, LPL, LRP4, LRRC15, LRRC45, LRRC46, LRRC49, LRRC55, LRRC59, LRSAM1, LSM12, LTBP2, LTBP4, LTF, LUC7L2, LUZP1, LY6G6C, LY75, LY9, LYPD6, LYRM7, LZTFL1, LZTS1, MAB21L3, MACC1, MACROD2, MACROH2A1, MAF, MAFB, MAGEA6, MAGIX, MAGOHB, MAK, MALT1, MAMDC2, MAN1A1, MAN2A1, MANBAL, MAOA, MAP3K13, MAP3K14, MAP3K2, MAP3K3, MAP7, MAP7D2, MAPK9, MAPKAP1, MARCKS, MARVELD3, MAU2, MAVS, MAX, MBD1, MBD6, MBLAC2, MBNL3, MBTD1, MCF2, MCF2L, MCRIP2, MDFIC, MDGA2, MDM2, MDM4, MDP1, MEAK7, MECOM, MED12, MED13L, MED18, MED19, MED23, MED28, MED30, MED31, MED8, MEI1, MEIOC, MELTF, MEP1A, MERTK, METTL1, METTL13, METTL16, METTL21A, METTL23, METTL25, METTL4, MFAP5, MFF, MGLL, MGST1, MGST3, MIA2, MIB1, MIER2, MIER3, MIF4GD, MIOS, MITD1, MLANA, MMAA, MMP12, MMP16, MPHOSPH9, MPPED2, MR1, MRAP, MRE11, MRGPRX2, MRPL19, MRPL35, MRPL48, MRPL49, MRPS35, MS4A6A, MT1F, MT1G, MTA2, MTA3, MTAP, MTFR2, MTHFR, MTMR6, MTPAP, MTRF1L, MVB12B, MXD1, MXRA5, MYB, MYD88, MYEF2, MYL1, MYL7, MYLK3, MYO1H, MYO5A, MYPOP, MYRFL, N4BP1, N4BP2L2, NAA25, NABP2, NAGPA, NAIP, NALF1, NANP, NAP1L4, NAPA, NAV3, NBN, NBPF8, NBR1, NCAPH2, NCBP1, NCK1, NCKAP5, NCOA2, NCR1, NDFIP1, NDRG3, NDUFA10, NDUFAF6, NDUFB6, NDUFS1, NEBL, NEDD9, NEFL, NELL1, NET1, NEUROD2, NFAT5, NFE2L2, NFS1, NFYA, NHEJ1, NHLH2, NHLRC3, NIFK, NIPSNAP3A, NIPSNAP3B, NIT1, NKAIN3, NKAPD1, NKTR, NKX3-1, NLGN4X, NLGN4Y, NLN, NMD3, NME5, NOG, NOL12, NOP16, NOP53, NOS1AP, NOVA1, NPAS2, NPAT, NPEPL1, NPHP3, NPIPB3, NRAS, NRG1, NRG4, NRXN1, NSA2, NSD3, NSMCE1, NT5C1B, NUCKS1, NUDCD3, NUP35, NUP58, NUP62, NUS1, OARD1, OAT, OCIAD1, OGFOD1, OGG1, OIP5, OPHN1, OPRPN, OR14J1, OR1D2, OR2B3, OR3A1, OR51B5, ORAI2, ORMDL1, OSBPL11, OSER1, OTP, OTUD7A, OXLD1, P2RX7, P2RY12, P2RY14, P4HB, PABIR1, PABPC3, PACC1, PACRGL, PACSIN2, PAFAH1B1, PAH, PAIP1, PAK1, PALM2AKAP2, PAN3, PAPSS2, PARD6B, PARD6G, PARP2, PASK, PATE1, PATE2, PATJ, PATZ1, PBLD, PBRM1, PCBP2, PCDH9, PCDHB15, PCGF1, PCMTD1, PCSK5, PCSK6, PDCD10, PDCD11, PDCD5, PDE11A, PDE12, PDE1A, PDE3B, PDE4DIP, PDGFC, PDGFD, PDHX, PDIK1L, PDK1, PDK2, PDK4, PDP1, PDPK1, PDS5B, PDXK, PERP, PEX13, PEX7, PF4V1, PFAS, PFDN4, PGAP1, PGCKA1, PGRMC2, PHACTR4, PHC3, PHF12, PHF20L1, PHF3, PHKB, PHLDA2, PHOSPHO1, PHTF2, PI4K2A, PIAS2, PIEZO2, PIGB, PIGC, PIGG, PIGK, PIGN, PIGV, PIK3CA, PIK3R3, PIK3R4, PIP4K2B, PIP4K2C, PIP4P1, PIP5K1A, PKN2, PKNOX1, PKNOX2, PLA2G12B, PLA2G2D, PLAAT1, PLAAT2, PLAG1, PLAGL1, PLAUR, PLD6, PLEKHH1, PLPP5, PLS3, PLSCR4, PLXNC1, PMP2, PNLIPRP3, PNO1, PNPLA4, POGLUT2, POLR2C, POM121, POMZP3, POSTN, POT1, POU3F1, POU6F2, PPA2, PPARGC1B, PPHLN1, PPM1D, PPM1E, PPM1F, PPM1L, PPP1R36, PPP1R3D, PPP1R3E, PPP2R3C, PPP2R5C, PPP6C, PPWD1, PRAP1, PRIM2, PRKAA1, PRKAB2, PRKCA, PRKCD, PRLR, PRMT2, PROCR, PRODH2, PRPS1, PRPSAP2, PRR12, PRRC2C, PRRX1, PRSS12, PRSS8, PRUNE1, PSCA, PSG11, PSMA2, PSMC2, PSMD7, PSME3, PSPH, PSTPIP2, PTCH1, PTEN, PTGER3, PTGS1, PTH2R, PTHLH, PTPN2, PTPRC, PTPRF, PUM2, PWWP2A, PXDNL, PXK, PXMP4, PYGM, PYM1, QRSL1, R3HCC1, R3HDM2, RAB11A, RAB22A, RAB27A, RAB2A, RAB30, RAB35, RAB38, RAB3IP, RAB4A, RAB5IF, RABEP1, RABGAP1, RABL3, RABL6, RAC1, RAD51B, RAE1, RALA, RALGAPA1, RALGAPA2, RALGPS2, RANBP6, RAP1GAP2, RAP2B, RAPGEF5, RAPGEF6, RAPH1, RARRES1, RASAL2, RASEF, RASGRP2, RASL11B, RASSF9, RBBP6, RBM12, RBM23, RBM4, RBM47, RBM8A, RBX1, RC3H1, RCBTB1, RCHY1, RDH11, RDH13, RECK, RECQL5, RETSAT, RFESD, RFFL, RFPL1, RFX6, RHBDL2, RHNO1, RHOT1, RHOXF2, RIC1, RIMS2, RIN2, RIOK2, RIOK3, RIOX2, RIT1, RNASE1, RNF103, RNF114, RNF152, RNF168, RNF17, RNF170, RNF180, RNF213, RNF216, RNF24, RNF31, RNF6, RNF7, RNFT1, RNLS, ROCK2, RORA, RORB, RPA1, RPAP2, RPL13A, RPL15, RPL27, RPL3, RPL31, RPL37A, RPL41, RPRD2, RPS15A, RPS21, RPS27, RPS29, RPS6, RPUSD2, RRAGC, RRAGD, RRAS2, RSKR, RSU1, RTCA, RTKN, RUNX2, RUSF1, RXFP1, S100A10, S100B, SALL3, SAMD12, SAMD13, SAMD8, SAR1B, SART3, SASH1, SCAF11, SCAF8, SCAMP1, SCAND1, SCARA5, SCARF1, SCGB1D1, SCML4, SCN1A, SCN3A, SCPEP1, SCTR, SCYL3, SDHAF4, SDK1, SDR16C5, SEC22C, SECISBP2L, SELENOT, SELL, SEMA3C, SEMA4G, SEMA6D, SENP2, SENP5, SERF1A, SERPINB10, SERPINB11, SERPINB12, SERPINB8, SERPINF1, SERTAD4, SETD1B, SETDB2, SETMAR, SF3B1, SFPQ, SFT2D1, SFTPA1, SFXN3, SFXN5, SGCD, SGK3, SGPL1, SH2B2, SH3BP4, SH3PXD2A, SHB, SHISAL1, SHMT2, SI, SIDT2, SIGLEC7, SIK3, SIM1, SIM2, SIPA1L1, SIPA1L3, SIRAL1, SIRPB1, SIRPD, SIRT5, SKA2, SKIC3, SKP2, SLAMF7, SLC11A2, SLC12A1, SLC12A2, SLC12A3, SLC13A1, SLC13A3, SLC19A3, SLC1A2, SLC22A5, SLC25A13, SLC25A16, SLC25A30, SLC25A40, SLC25A42, SLC25A45, SLC25A6, SLC26A1, SLC2A1, SLC2A9, SLC30A10, SLC30A2, SLC30A9, SLC34A2, SLC35A1, SLC35A5, SLC35C1, SLC35D3, SLC35D4, SLC35F5, SLC35G1, SLC38A1, SLC38A11, SLC38A6, SLC39A14, SLC39A2, SLC39A9, SLC40A1, SLC44A4, SLC49A4, SLC4A5, SLC5A3, SLC66A3, SLC6A11, SLC8A1, SLC9D1, SLCO1A2, SLCO1C1, SLFN13, SLK, SMAD6, SMG5, SMIM11, SMNDC1, SMU1, SMUG1, SMYD2, SNAP23, SNAPC3, SNAPC4, SNCA, SNCG, SNRK, SNRNP200, SNRPG, SNRPN, SNTB1, SNTB2, SNTN, SNX18, SNX3, SNX5, SOCS3, SOCS5, SON, SORBS2, SP100, SP3, SPARC, SPAST, SPCS3, SPEF2, SPESP1, SPIB, SPINK1, SPIRE2, SPP1, SPRED1, SPRED2, SPRING1, SPRY3, SPRYD4, SRA1, SRBD1, SREK1, SRGAP3, SRPK2, SRRM5, SRSF3, SRSF6, SRSF7, SSR1, SSR3, SSX1, SSX2IP, ST13, ST3GAL6, ST6GAL1, STARD6, STAT1, STK10, STK31, STRN, STT3B, STX11, STX18, STXBP2, STXBP5, STXBP6, STYX, SUB1, SUCLG2, SUCO, SUGP2, SUGT1, SULF1, SULT1A3, SUOX, SUPT3H, SURF1, SUV39H2, SV2A, SVBP, SWT1, SYCE1L, SYCP2, SYCP3, SYMPK, SYNE1, SYNE2, SYNGAP1, SYNRG, SYTL5, SZT2, TADA2B, TAF1B, TAF6L, TAPBP, TAPT1, TAS1R1, TAS2R43, TAT, TAX1BP3, TBC1D14, TBC1D15, TBC1D23, TBC1D25, TBL1X, TBL1XR1, TBL3, TBP, TBX22, TBX5, TCERG1, TCF3, TCP11L2, TDRKH, TECRL, TEFM, TENT5C, TERF2, TESC, TESMIN, TET3, TEX15, TFEC, TG, THADA, THAP4, THAP5, THAP6, THAP8, THEMIS, THRSP, THSD7A, THY1, TIA1, TIAM1, TICAM2, TIFA, TIGAR, TIMCC, TIPRL, TJAP1, TLL2, TLR4, TLR6, TM2D1, TM7SF3, TM9SF3, TMBIM4, TMED10, TMED4, TMED8, TMEM100, TMEM117, TMEM125, TMEM128, TMEM132B, TMEM14B, TMEM161B, TMEM163, TMEM168, TMEM175, TMEM192, TMEM218, TMEM222, TMEM223, TMEM225, TMEM231, TMEM247, TMEM250, TMEM267, TMEM270, TMEM33, TMEM45B, TMEM50B, TMEM52B, TMEM67, TMEM80, TMEM9B, TMF1, TMIE, TMT1A, TMX3, TNFAIP6, TNFRSF11B, TNFRSF17, TNFRSF19, TNFSF10, TNFSF11, TNFSF13, TNFSF15, TNFSF8, TOGARAM1, TOMM22, TOR3A, TOR4A, TOX3, TP63, TP73, TPCN2, TPD52, TPSAB1, TRAF3IP3, TRAF5, TRAF7, TRAK1, TRAM1, TRAM2, TRAP1, TRAPPC10, TRAPPC13, TRAPPC2L, TREML2, TRERF1, TRIM14, TRIM2, TRIM24, TRIM38, TRIM51, TRIM55, TRIM68, TRIM7, TRIM73, TRIOBP, TRMT10A, TRMT44, TRMU, TRNAU1AP, TRNT1, TRPA1, TRUB1, TSEN15, TSFM, TSGA10, TSHR, TSPAN3, TSR1, TTBK1, TTC29, TTC33, TTC4, TTC9C, TTLL11, TTLL3, TTLL5, TTN, TUB, TUBA1B, TUBGCP3, TUBGCP6, TUSC1, TXLNG, TXNDC12, TXNL1, U2AF2, UACA, UBA6, UBASH3B, UBB, UBE2D2, UBE2D3, UBE2E2, UBE2I, UBE2O, UBE2QL1, UBE2U, UBFD1, UBLCP1, UBR2, UBR4, UBTF, UFL1, UFM1, UGGT2, UGT8, UHMK1, UNC5CL, UPF3A, UQCC3, UQCC5, UQCRQ, USF2, USP14, USP15, USP25, USP27X, USP30, USP42, USP49, USP7, USP9Y, UST, UTP18, UTS2B, VAMP4, VAV3, VCAN, VEGFA, VNN1, VPS13B, VPS29, VPS35, VPS36, VPS41, VPS45, VPS4B, VSIG10, VSX1, VTI1B, VWA3B, VWDE, WASF2, WASHC2A, WDFY2, WDFY3, WDR11, WDR3, WDR37, WDR45, WDR53, WDR5B, WIPF2, WIPF3, WIZ, WNK1, WSB1, WSB2, WWC3, XG, XIAP, XIRP2, XKR6, XPR1, XRN1, XYLT1, YARS1, YES1, YIPF6, YJU2B, YLPM1, YPEL1, ZBED8, ZBTB18, ZBTB21, ZBTB34, ZBTB35, ZBTB43, ZBTB7C, ZBTB8A, ZC2HC1C, ZC3H10, ZC3H13, ZC3H4, ZC3HAV1, ZC3HAV1L, ZCCHC10, ZCCHC7, ZCCHC8, ZDHHC2, ZDHHC21, ZDHHC22, ZFP3, ZFP36L1, ZFY, ZFYVE26, ZMYM1, ZNF117, ZNF124, ZNF148, ZNF160, ZNF174, ZNF175, ZNF197, ZNF207, ZNF217, ZNF230, ZNF234, ZNF24, ZNF251, ZNF254, ZNF26, ZNF260, ZNF264, ZNF267, ZNF274, ZNF283, ZNF296, ZNF333, ZNF341, ZNF347, ZNF354A, ZNF354B, ZNF398, ZNF41, ZNF419, ZNF444, ZNF45, ZNF451, ZNF479, ZNF493, ZNF506, ZNF512B, ZNF519, ZNF529, ZNF548, ZNF550, ZNF551, ZNF552, ZNF558, ZNF561, ZNF570, ZNF573, ZNF585B, ZNF587B, ZNF596, ZNF605, ZNF627, ZNF639, ZNF641, ZNF654, ZNF664, ZNF670, ZNF678, ZNF682, ZNF688, ZNF695, ZNF7, ZNF701, ZNF704, ZNF709, ZNF71, ZNF718, ZNF749, ZNF771, ZNF775, ZNF776, ZNF780B, ZNF784, ZNF789, ZNF80, ZNF805, ZNF83, ZNF875, ZNF883, ZNF93, ZNHIT2, ZNRF3, ZPBP, ZPLD1, ZSCAN16, ZSCAN4, ZXDB

Column: 41467_2019_12713_MOESM6_ESM.xlsx-flat_sets_of_top_genes-Unnamed_86
Caption: GE dataset of human DLBCL samples available at time of this analysis with 498 patients**3**  Supplementary Data 3
Genes (102): ACTR1A, AFF2, ALG13, APEX2, APOOL, ARL2, ATP11C, ATP5F1B, ATP6V1F, BRCC3, BTK, CALR, CAPNS1, CDC42, CDK16, CETN2, CMC4, COX7B, CTSH, CUL4B, CXorf38, DKC1, DOCK11, EIF2S3, ELF4, EOLA1, EOLA2, F8A1, FAM32A, FLNA, FTSJ1, GLA, GNL3L, GRK5, H2AJ, HDAC6, HDAC8, HMGB3, HSD17B10, HUWE1, IDS, IL2RG, KDM5C, KRABD4, LAS1L, MAP7D3, MCTS1, MECP2, MED12, MED14, MSN, MYH9, NAA10, NDUFB11, NKAP, NONO, NSDHL, NXT2, OGT, PABIR2, PBDC1, PDZD11, PFDN6, PGK1, PIN4, PLP2, PRDX4, PRPS1, PSMD10, PSME3IP1, RAP2C, RBBP7, RBM41, RBMX2, RHOG, RNF113A, SART1, SASH3, SH3BGRL, SLC25A43, SLC25A5, SLC35A4, SLC9A6, SMC1A, SSR4, STAG2, TAF1, THOC2, TOP3A, TPI1, UBA1, UBE2A, UPF3B, USP11, USP28, USP9X, UTP14C, UXT, VAMP7, WAC, WAS, XIAP

Column: 41467_2019_12713_MOESM6_ESM.xlsx-flat_sets_of_top_genes-Unnamed_87
Caption: GE dataset of human DLBCL samples available at time of this analysis with 498 patients**3**  Supplementary Data 3
Genes (8): AR, ITSN1, PHTF2, RAB12, RPL34, SOST, SRSF4, UHMK1

Column: 41467_2019_12713_MOESM6_ESM.xlsx-flat_sets_of_top_genes-Unnamed_88
Caption: GE dataset of human DLBCL samples available at time of this analysis with 498 patients**3**  Supplementary Data 3
Genes (5): CELF2, FXR1, HERPUD2, HIPK2, PCNX1

Column: 41467_2019_12713_MOESM6_ESM.xlsx-flat_sets_of_top_genes-Unnamed_89
Caption: GE dataset of human DLBCL samples available at time of this analysis with 498 patients**3**  Supplementary Data 3
Genes (9): CCNG1, CCT2, ITPR2, MDM2, NAP1L1, RNF144B, RPS27L, SLC35E3, ZMAT3

Column: 41467_2019_12713_MOESM6_ESM.xlsx-flat_sets_of_top_genes-Unnamed_90
Caption: GE dataset of human DLBCL samples available at time of this analysis with 498 patients**3**  Supplementary Data 3
Genes (612): AATF, ABCB9, ABHD16A, ACAA1, ACAA2, ACAD10, ACAP1, ACOT7, ACTN2, ACY1, ADAM30, ADAM33, ADAMTS10, ADAMTSL2, ADAP1, ADARB1, ADD2, ADGRD2, ADH4, AEN, AIPL1, AJUBA, ALKBH4, ALOX15, ALX1, AMN, ANHX, ANKRD2, AP2A1, APBB1, APH1A, APLN, APOBEC3G, APOL2, ARAP1, ARF1, ARFRP1, ARHGAP33, ARHGEF17, ARHGEF19, ARL6IP6, ARMC6, ARVCF, ASB6, ASPDH, ATAD3A, ATAD3B, ATAD3C, ATP2A2, ATP2B2, ATXN2L, ATXN7L3, AURKAIP1, AZGP1, B4GALT2, BAD, BAIAP2L2, BAZ2A, BBC3, BBOF1, BCL2L1, BCL6B, BEND4, BMP1, BMP7, BNIPL, BOC, BORCS6, BRME1, C10orf62, C11orf24, C11orf86, C20orf141, C2orf72, C8orf58, CABP1, CACUL1, CADM4, CAMK2B, CAPS, CARD10, CARD14, CATSPER2, CCDC14, CCDC157, CCDC40, CCDC71, CCDC85B, CCDC9, CCNJL, CCNL2, CD1E, CD209, CD2AP, CD82, CD9, CDAN1, CDH23, CDK11B, CDKN2B, CDKN2C, CDRT15L2, CDX2, CELA2B, CELF3, CFB, CHCHD5, CHD5, CHLSN, CHST8, CIC, CIMAP1B, CIMAP1D, CLCF1, CLCNKB, CLDN6, CLTA, CNOT9, CNPPD1, CNPY4, CNTROB, COL1A1, COL20A1, COL26A1, COLGALT1, COQ8B, CPEB3, CPNE4, CPNE7, CRH, CRHR1, CRTC1, CRYGD, CSNK1G1, CTAG2, CTF1, CTIF, CYP11B2, CYP2A13, DCAF15, DCBLD2, DCDC2B, DDA1, DDX54, DES, DHRS12, DLG4, DLL4, DNAJB8, DNAJC22, DNAJC4, DNM1, DPF1, DSCAM, DUOXA2, DUX4, DVL2, DXO, E2F4, ECE1, EDA, EDN3, EEF1AKMT1, EFNA2, EGFL7, EGLN2, ELAVL3, EMD, EML2, ENDOV, ENTPD2, EPHB4, EPN1, EPO, EPS15L1, ERF, ESPN, ESR1, ESRP2, ESRRA, ESYT2, ETV4, EVA1B, EXOC3L4, F10, FAAP20, FABP2, FABP3, FAM110D, FAM131B, FAM153A, FAM163B, FAM199X, FAM20B, FAM3A, FAM47C, FARS2, FBRS, FBXO10, FCN2, FGF18, FGF21, FKBP6, FMN2, FNDC4, FOXA3, FOXC2, FOXD4, FOXJ1, FUT2, FUT7, FUZ, FXYD2, GDAP1L1, GGN, GGT7, GH2, GJC2, GLI3, GMPPB, GNAT1, GNG7, GOLGA2, GP1BB, GPR137, GPR153, GPR156, GPR161, GPR162, GPRC5B, GREP1, GRIK5, GRIN1, GSK3A, GSX2, GTPBP1, GTSE1, HGD, HIF3A, HIP1R, HKDC1, HMGXB3, HMX1, HOMER3, HOXD13, HPCA, HPCAL4, HS6ST1, HSF4, HTR6, IFNW1, IFT46, IGFALS, IGK, IL17C, IL34, IL3RA, INPP5K, IQSEC2, ITGA3, ITGA8, ITM2B, IZUMO4, JMJD1C, KCNA10, KCNA6, KCNC3, KCNIP3, KIAA1614, KIF20B, KIFC3, KIR2DL1, KIRREL1, KLF16, KLHL36, KLK12, KLK4, KLK9, KMT5C, KPLCE, KPNA6, KREMEN1, KRIT1, L1TD1, L3MBTL1, LARP1, LDB1, LDB3, LEF1, LGI4, LHB, LIM2, LIN37, LINGO1, LMNA, LPAR2, LRATD2, LRCH4, LRP3, LRRC56, LRRC74A, LTB4R2, LTBP3, LTBR, LYNX1, MAN2C1, MAP2K7, MAP6D1, MAPK15, MAPK8IP1, MAPK8IP2, MAPRE3, MAST2, MCL1, MEX3A, MEX3D, MFNG, MGAT3, MGAT5B, MIB2, MICALL2, MIEF1, MLXIPL, MMP25, MMP28, MNX1, MORN4, MRC2, MTHFS, MUC3B, MUC6, MYBPC3, MYCN, MYF5, MYL10, MYLK3, MYO3A, MYOG, NACC1, NCKIPSD, NDOR1, NDUFA11, NDUFAF8, NECTIN1, NF2, NFKB2, NGF, NIBAN2, NIN, NKAIN4, NLGN3, NLRP3, NMNAT3, NOP53, NOP9, NOX5, NOXA1, NPC1L1, NPEPL1, NPR1, NPRL2, NQO1, NR4A1, NRDC, NRG1, NUP62, NUTM2A, NYX, OBSCN, OGFR, OR3A3, OSGIN1, OSM, PARD3B, PARD6A, PARP10, PBX2, PCGF2, PCP2, PCYT2, PDE1B, PDE3A, PDE4A, PDGFB, PERM1, PFKL, PGBD2, PGD, PHETA1, PHLDB3, PHPT1, PI16, PI4K2A, PIGQ, PIK3R2, PIP5KL1, PITX3, PLA2G4F, PLAAT2, PLAC9, PLEKHB1, PLEKHG3, PLEKHG5, PLEKHN1, PLPPR2, PLXDC1, PNPLA2, POLG, POU2F2, POU3F1, POU6F1, PPARD, PPFIA3, PPP2R5B, PRAM1, PRKCE, PRKCG, PROCA1, PRPF31, PRRC2A, PRX, PTAFR, PWWP2B, PXMP4, QSOX1, QTMAN, RAB29, RABEP2, RAE1, RANBP3, RANGRF, RARB, RARG, RASGRP4, RASL10B, RASSF4, RBAK, RBBP8NL, RBM17, RBM47, RCE1, RDH13, REG3A, RETN, RETNLB, REXO2, RGS12, RGS19, RGS6, RHAG, RHBDD1, RHEB, RIF1, RIMS4, RIN1, RNF151, RNF207, RNF26, ROBO4, ROM1, RPL18, RPL7, RPP25, RPS6KA4, RPS6KL1, RRP1, RRP12, RRP9, RTL10, RUNX3, S1PR5, SAMM50, SAP30L, SARDH, SCNN1A, SCRN2, SCUBE1, SELPLG, SEMA3D, SEMA3F, SEMA6C, SEMA6D, SETD1A, SEZ6L2, SF3B3, SFTPC, SH2B1, SHC3, SHROOM1, SHROOM4, SIK1, SIRT2, SLC11A1, SLC27A5, SLC29A4, SLC39A8, SLC3A2, SLC6A2, SLC6A20, SMG5, SMO, SNAPC2, SNTA1, SNX21, SOWAHC, SOX15, SP140L, SPG7, SPSB3, SPTBN4, SPTLC1, SPTSSB, SRCAP, SRD5A2, SRL, SSBP4, SSC4D, ST3GAL2, ST3GAL4, STAT2, STBD1, STIMATE, STK11, SUFU, SUN2, SV2C, SYNGAP1, SYNJ2, SYT12, TACR1, TAFA2, TAMALIN, TAOK2, TARP, TBKBP1, TBX4, TBX6, TCAP, TCEA2, TCF3, TECTA, THBD, THRA, TIGD5, TIMM13, TIMM17B, TLCD3B, TLCD5, TM4SF5, TM6SF2, TMC5, TMCC1, TMEM129, TMEM132C, TMEM141, TMEM151A, TMEM230, TMEM242, TMEM254, TMEM63A, TMPRSS15, TNFRSF10C, TNFRSF12A, TNFRSF19, TNPO2, TOMM40, TPD52L3, TPP1, TPPP, TPSAB1, TPSD1, TRABD, TRIM62, TSC22D4, TTC38, TTLL3, TWF1, TWF2, UBE2J2, UBR4, UBTF, UNC13D, UNC5A, UNC93B1, UPB1, VASP, VRTN, VSTM2L, VWA5B2, WNT10B, WNT7B, WNT8B, WTIP, WWOX, YBX1, YBX3, ZDHHC1, ZDHHC3, ZFPM1, ZMIZ2, ZNF212, ZNF316, ZNF335, ZNF428, ZNF503, ZNF556, ZNF646, ZNF683, ZNF696, ZNF771, ZNF775, ZSWIM8

Column: 41467_2019_12713_MOESM6_ESM.xlsx-flat_sets_of_top_genes-Unnamed_92
Caption: GE dataset of human DLBCL samples available at time of this analysis with 498 patients**3**  Supplementary Data 3
Genes (22): APOL6, C1QA, C1QB, C1QC, CALHM6, CCL8, CXCL10, CXCL11, CXCL9, DICER1, FCER1G, FGL2, GBP1, GBP2, GBP5, HTRA4, IL18BP, SET, SLAMF7, SLC25A17, STAT1, TMPO

Column: 41467_2019_12713_MOESM6_ESM.xlsx-flat_sets_of_top_genes-Unnamed_93
Caption: GE dataset of human DLBCL samples available at time of this analysis with 498 patients**3**  Supplementary Data 3
Genes (5): ARL17A, KANSL1, LRRC37A, LRRC37A2, LRRC37A3

Column: 41467_2019_12713_MOESM6_ESM.xlsx-flat_sets_of_top_genes-Unnamed_94
Caption: GE dataset of human DLBCL samples available at time of this analysis with 498 patients**3**  Supplementary Data 3
Genes (51): ANLN, ASPM, CBX5, CCNA2, CCNB2, CDKN3, CENPF, CFL1, E2F8, H1-2, H1-3, H1-4, H1-5, H2AC13, H2AC14, H2AC18, H2AC25, H2AC4, H2AC7, H2AC8, H2AJ, H2AX, H2AZ1, H2AZ2, H2BC12L, H2BC13, H2BC14, H2BC15, H2BC17, H2BC3, H2BC5, H2BC9, H3C1, H4C11, H4C9, HMGB1, HNRNPD, MCM4, MKI67, NCAPG, NSD2, PRDX1, PTMA, RANBP1, RRM2, SRSF3, TMPO, TOP2A, UBE2C, UHRF1, USP1

Column: 41467_2019_12713_MOESM6_ESM.xlsx-flat_sets_of_top_genes-Unnamed_95
Caption: GE dataset of human DLBCL samples available at time of this analysis with 498 patients**3**  Supplementary Data 3
Genes (59): ALG5, ANKRD10, ATP5F1A, B4GALT1, BKGD, CANX, CAPRIN1, CIRBP, CREBZF, CRYZL1, CSTF3, DCAF8, DDX11, DIPK1A, DLG1, EIF2S3, EIF4A2, EIF4B, G3BP1, GPR27, IGF2BP3, IMPDH2, IPO7, KDELR2, LIN7C, MAT2A, MATR3, MCCC2, MINK1, MTAP, NBPF1, NFATC2IP, NSUN6, PDCD7, PNN, PTPN11, PWP1, RABL6, RPL11, RPL23, RPL8, RPS14, RPS18, RPS2, RPS6, RPS9, SELENOI, SF1, SLC25A5, SLC35B4, SMG1, SOX6, SRSF4, TAF1D, TCERG1, TM9SF3, TRNAU1AP, UBE2G2, VDAC1

Column: 41467_2019_12713_MOESM6_ESM.xlsx-flat_sets_of_top_genes-Unnamed_96
Caption: GE dataset of human DLBCL samples available at time of this analysis with 498 patients**3**  Supplementary Data 3
Genes (14): APBB1IP, ARHGDIB, BLVRA, CBX5, CPXM2, DDAH2, GLIPR2, MCTP2, MRPL52, NDRG1, NUSAP1, RPL10A, WASHC2A, WWP2

Column: 41467_2019_12713_MOESM6_ESM.xlsx-flat_sets_of_top_genes-Unnamed_97
Caption: GE dataset of human DLBCL samples available at time of this analysis with 498 patients**3**  Supplementary Data 3
Genes (23): ANKRD33B, BCL2A1, BLNK, CD53, CDK5R1, EBI3, GTF2H2, HOXC4, ILDR2, LRRC75B, MCM4, MRPL39, NELFA, NLRP4, NUDT4, PMAIP1, RAP1A, RPS17, SRSF10, THEM4, TMEM243, TRAF3IP3, ZNF738

Column: 41467_2019_12713_MOESM6_ESM.xlsx-flat_sets_of_top_genes-Unnamed_98
Caption: GE dataset of human DLBCL samples available at time of this analysis with 498 patients**3**  Supplementary Data 3
Genes (9): COBLL1, FCRL3, KAT6A, MACROD2, MOB3C, OSBPL8, PHF10, RASSF6, RBMS1
